Source: Rummagene, which extracts columns of genes from supplementary tables. Genes are given as human symbols even where the study used another organism, and not in the table's order.

Genes (685): AAAS, AAK1, ABCB7, ABCC12, ACACA, ACIN1, ACTN2, ADCY1, ADGRA1, ADO, AGL, AGPAT4, AHDC1, AIFM1, AIFM3, AKT1, AMBRA1, AMER2, AMPD3, ANKLE2, ANKRD13A, ANKRD13D, ANKRD27, ANKRD34A, ANKRD34C, ANKRD39, ANKS3, ANXA11, AP2S1, AP5B1, APBB3, AQP5, ARHGAP27, ARHGEF4, ARL5B, ARL6IP5, ARMC7, ARPP19, ARX, ASAP3, ASB3, ASB8, ASCL1, ATG16L2, AUH, B3GALNT1, B3GALT2, B3GNT4, B4GALNT4, B4GALT7, BABAM1, BAIAP2L2, BCLAF3, BHLHE40, BIN3, BMERB1, BMP2, BRD2, BRME1, BROX, BST2, BTBD9, BTN3A2, C19orf12, C1R, C2CD2, C4orf36, C9orf78, CABP7, CACNG3, CACUL1, CAMSAP1, CAMSAP3, CANT1, CARD19, CAST, CBLB, CBLL1, CCDC14, CCDC24, CCDC25, CCDC3, CCDC40, CCDC69, CCDC85C, CCS, CELF4, CELSR2, CEND1, CFAP52, CFAP97, CGRRF1, CHCHD7, CHI3L1, CHIC1, CHMP3, CHN2, CHPF2, CHRDL1, CHST8, CLDN11, CLN5, CLU, CNDP2, CNNM1, CNOT6, CNTNAP4, COA3, COL5A3, COLGALT2, COPZ1, COQ8B, CPEB4, CPNE9, CRACDL, CRB2, CREB1, CREB5, CRNKL1, CSGALNACT1, CSMD3, CTDSPL, CUX1, CWF19L2, CXXC4, CXorf38, CYB5A, CYFIP2, CYSRT1, CYTH3, DAGLA, DCAF10, DCPH1, DCTD, DEF8, DHRS4L2, DHX32, DHX8, DHX9, DIPK2B, DNAAF11, DNAJC16, DPP6, DPYSL2, DRC9, DSP, DTX4, DYNC1I1, DYNC2I2, DYSF, EEPD1, EFCAB7, EFNA2, EGLN2, EGLN3, EHBP1, EIF1AX, EIF2B5, EIF2D, ELAVL1, ELAVL3, ELAVL4, EMG1, EML6, EMP1, EMSY, ENDOD1, EPG5, EPHB6, ERAL1, ERGIC2, ERO1A, ETNK2, EVA1B, EVL, FA2H, FADS3, FAM171B, FAM174B, FAXDC2, FBXW5, FBXW7, FERMT2, FIBCD1, FKBP1A, FOS, FOXP2, FOXP4, FTSJ1, FXYD6, GABARAPL1, GABRB1, GATM, GCA, GEMIN5, GGCT, GGT5, GLA, GLRX, GLRX3, GMPR2, GNAO1, GNAZ, GNB5, GNL3, GNPTG, GOLGA7B, GPM6A, GPM6B, GPN1, GPR155, GPR162, GPR26, GPRC5B, GRIA2, GRIN2C, GSDME, GTF2A2, GTF2F1, GUCA1A, H2AZ2, HACL2, HADHA, HDHD2, HELZ, HERC3, HEXD, HHIP, HNMT, HOMER1, HOMER3, HPCAL4, HRK, HS3ST5, HSD3B7, HSPA12A, HTR2A, HYCC2, ICAM5, IFFO1, IFI6, IFITM1, IFITM2, IFITM3, IFNGR1, IFRD2, IFT43, IFT54, IGSF9B, IL1RAPL1, ING3, INIP, IRF1, IRS2, ISCA1, ISCA2, ISLR, ISLR2, ITGA5, JDP2, KALRN, KBTBD7, KCNC4, KCND3, KCNK1, KCNV1, KCTD17, KHDC4, KIAA0513, KIF19, KIF3B, KIFC3, KIRREL3, KLF6, KLHDC10, KMT2A, KPNA6, LAMP1, LARGE1, LARP1, LETMD1, LHX2, LIFR, LIG4, LIMCH1, LMO4, LRP10, LRP5, LRRC1, LRRC2, LRRC45, LRRK2, LY6H, MAGEE1, MAL, MAN2A1, MAN2C1, MAP1A, MAP1LC3A, MAP2K4, MAP3K20, MAP3K9, MAPK1, MAPK6, MAPK7, MAPRE2, MAPT, MARK4, MAST4, MCF2L, MCF2L2, MCM6, MCTP1, MDGA2, MDK, MED15, MEGF6, MIB2, MICOS13, MIER2, MINDY4, MMP16, MOB3C, MON1B, MORN1, MPI, MPST, MRPL33, MRPS15, MRPS24, MRPS6, MSRB3, MT1F, MTCH1, MTIF3, MUTYH, MVP, MXRA8, MYL9, MYO9A, MYORG, NAA25, NATD1, NBAS, NCOR1, NCSTN, NDST1, NDUFB7, NEIL2, NEK11, NELL2, NEUROD2, NFIA, NFIB, NFKBIE, NHSL1, NINL, NISCH, NLN, NOC2L, NOL10, NOP56, NOS1AP, NPAS3, NPLOC4, NPM1, NPTX1, NQO1, NR1D2, NRBP1, NSA2, NT5C, NTM, NTSR2, OPLAH, ORMDL1, P3H4, PAK3, PALM2AKAP2, PALS1, PANK1, PARP6, PASK, PCDH17, PCLO, PCMTD2, PCNX2, PCYOX1L, PDE1C, PDGFC, PES1, PEX39, PGAP4, PGGHG, PHF6, PHKB, PHTF1, PHYKPL, PI4K2A, PID1, PIGP, PIK3CD, PINX1, PJA1, PLCXD3, PLEKHA6, PLIN1, PLIN3, PLK5, PLLP, PLPPR3, PLXNA1, PMS1, PODXL, POLR2G, POLR2H, POLR3A, POLR3C, POLR3F, POMT1, POU2F1, PPDPF, PREB, PRICKLE4, PRKAA1, PRKAR2A, PRKCB, PRKCSH, PRPF38B, PRR18, PRR22, PRRT3, PSD3, PTGR1, PTPN9, PTPRK, PTPRS, PTPRZ1, PURB, PXDN, R3HCC1, RAB20, RAB26, RAB28, RAB4A, RAB6B, RAB9B, RAD9A, RALYL, RAMACL, RANBP6, RAP1A, RAP1GAP2, RASAL1, RASL10A, RBIS, RBM14, RBM25, RBM26, RBMX2, RCC2, RDH11, RETREG1, REX1BD, RHBDD2, RHBDL1, RHOBTB2, RILP, RIMBP2, RIT1, RLIG1, RNASEH2A, RNF11, RNF187, RNF6, RPL12, RPL17, RPL21, RPL27A, RPRM, RPRML, RSL24D1, RTKN, RTL6, RUNX1T1, RUSC1, S100A10, SALL2, SAP18, SAP30, SAP30L, SARM1, SBDS, SCAMP4, SCN2B, SCN3B, SCOC, SCP2, SCRIB, SCUBE2, SCYL1, SDHA, SEMA4F, SENP7, SERPINB8, SETD2, SETD4, SEZ6L2, SFTPC, SFXN3, SGTB, SHANK3, SHD, SIK1, SLC12A5, SLC12A6, SLC16A1, SLC16A8, SLC17A7, SLC20A2, SLC25A41, SLC25A51, SLC37A1, SLC39A10, SLC44A1, SLC49A4, SLC4A7, SLC67A1, SLC71A2, SLITRK2, SLITRK4, SMARCA1, SMG6, SMIM13, SMIM19, SMIM43, SMTN, SMUG1, SMYD4, SNAP91, SNRPA1, SNRPG, SNX6, SOX21, SOX8, SOX9, SP2, SPNS2, SPON2, SPRYD3, SRA1, SREK1IP1, SRGAP2, SRI, SSNA1, SSR3, STIM1, STIMATE, STK38L, STX4, SUB1, SUDS3, SUMO2, SYAP1, SYCP2, SYN2, SYNPO2, SYT13, SYT15, SYT17, SYTL2, TASOR, TBC1D16, TBCEL, TBCK, TCEAL3, TCEAL5, TCF15, TCF4, TCFL5, TDRP, TENM3, TGFA, TGFBR3L, TIMM22, TIMP2, TK2, TLE4, TLN2, TMBIM6, TMC7, TMED10, TMEM107, TMEM108, TMEM125, TMEM132E, TMEM144, TMEM175, TMEM181, TMEM203, TMEM205, TMEM233, TMEM263, TMEM52B, TNRC6C, TOP1MT, TPD52, TPGS2, TPI1, TPRG1L, TPRKB, TRABD2A, TRAK2, TRAM1, TRAPPC13, TREM2, TRIM2, TRIM36, TSN, TST, TUBB2A, TXNDC9, TXNL4B, TYW1, UBAP1L, UBE2L3, UBE2L6, UBE2QL1, UBLCP1, UBQLN2, UBXN1, UFM1, UIMC1, UQCR10, USP28, USP4, USP42, USP5, UTP6, VAMP5, VPS13A, WDCP, WIPF2, WLS, WNT7A, WWP2, YAF2, YBX1, YLPM1, YME1L1, YTHDC2, YTHDF1, YTHDF2, YTHDF3, YWHAB, ZBTB20, ZBTB7B, ZC3H7A, ZCCHC3, ZCCHC9, ZDBF2, ZDHHC12, ZER1, ZFAND5, ZKSCAN1, ZMYND8, ZNF175, ZNF219, ZNF236, ZNF25, ZNF282, ZNF32, ZNF385A, ZNF395, ZNF469, ZNF562, ZNF579, ZNF587B, ZNF638, ZNF677, ZNF780A, ZNF827, ZNF837, ZSCAN30, ZSWIM4
Column: ncomms6748-s5.xlsx-S4-Supplementary_Data_4_Differentially_expressed_genes_List_of_the_top_749_genes_at_P_value_0_01
Caption: Supplementary Data 4Differentially expressed genes

Paper: PMC4270294
